Paper: PMC2662689
Source: Rummagene, which extracts columns of genes from supplementary tables. Genes are given as human symbols even where the study used another organism, and not in the table's order.

Column: v1.xml-Table_1-Gene
Genes (6): SERPINE1, IL6R, CRP, IL1RN, IL18, MIF

Column: v1.xml-Table_2-Gene
Genes (5): IL2RA, IL23R, PTPN2, PTPN22, SH2B3
